Source: Rummagene, which extracts columns of genes from supplementary tables. Genes are given as human symbols even where the study used another organism, and not in the table's order.

Genes (6): SOD1, IGF1, CAT, GAPDH, FAS, GHR
Column: v1.xml-Table_2-Gene

Paper: PMC13594812
